Gene lists read by software from the paper's tables and supplementary files (Rummagene). Names were converted to human gene symbols, whatever the organism studied; row order is not kept.

Genes (9): CYP2B6 CYP2C19 CYP2C9 CYP2D6 CYP3A5 DPYD SLCO1B1 TPMT VKORC1
Column: 41397_2021_259_MOESM6_ESM.docx-0-Gene
Caption: in the panel, from which, 38 variants were considered in the phenotyping panel (Table **S5**)  Table S5

Genes (20): CFTR COMT CYP1A2 CYP2B6 CYP2C19 CYP2C9 CYP2D6 CYP3A4 CYP3A5 CYP4F2 DPYD F5 G6PD HLA-A HLA-B RYR1 SLCO1B1 TPMT UGT1A1 VKORC1
Column: 41397_2021_259_MOESM7_ESM.docx-0-Gene
Caption: and 67 gene-drug interactions for the DPWG and CPIC guidelines respectively (Fig. 3, Table **S6**)  Table S6

Genes (18): ABCC2 ABCG2 AHR ALDH1A1 COMT CYP2C8 CYP3A5 CYP4F2 DPYD F5 P2RY12 RYR1 SCN5A SLC19A1 SLC22A1 SLC22A2 UGT2B7 VDR
Column: 41397_2021_259_MOESM5_ESM.docx-0-Gene
Caption: identified in the 54 pharmacogenes compared to 23 catalogued in the benchmark set (Table **S4**)  Table S4

Genes (24): ABCC2 ABCG2 ACE ADH1A ADH1B ADH1C ADRB1 ADRB2 AHR ALDH1A1 ALOX5 CFTR COMT CYP1A1 CYP1A2 CYP2A6 CYP2B6 CYP2C19 CYP2C8 CYP2C9 CYP2D6 CYP2E1 CYP3A4 CYP3A5
Column: 41397_2021_259_MOESM2_ESM.docx-0-ABCB1
Caption: al. [9] along with notoriously complex HLA-genes were selected for the PGx analysis (Table **S1**)  Table S1

Genes (21): DPYD DRD2 EGFR F5 G6PD GSTM1 GSTP1 GSTT2 HLA-A HLA-B HLA-C HLA-DMA HLA-DMB HLA-DOA HLA-DOB HLA-DPA1 HLA-DPB1 HLA-DQA1 HLA-DQA2 HLA-DQB1 HLA-DQB2
Column: 41397_2021_259_MOESM2_ESM.docx-0-CYP4F2
Caption: al. [9] along with notoriously complex HLA-genes were selected for the PGx analysis (Table **S1**)  Table S1

Genes (24): NAT2 NQO1 NR1I2 P2RY1 P2RY12 PTGS2 RYR1 SCN5A SLC15A2 SLC19A1 SLC22A1 SLC22A2 SLC22A6 SLCO1B1 SLCO1B3 SULT1A1 TPMT TYMS UGT1A1 UGT2B15 UGT2B17 UGT2B7 VDR VKORC1
Column: 41397_2021_259_MOESM2_ESM.docx-0-NAT1
Caption: al. [9] along with notoriously complex HLA-genes were selected for the PGx analysis (Table **S1**)  Table S1

Genes (84): ABCB1 ABCC2 ABCG2 ACE ADH1A ADH1B ADH1C ADRB1 ADRB2 AHR ALDH1A1 ALOX5 CFTR COMT CYP1A1 CYP1A2 CYP2A6 CYP2B6 CYP2C19 CYP2C8 CYP2C9 CYP2D6 CYP2E1 CYP3A4 CYP3A5 CYP4F2 DPYD DRD2 EGFR F5 G6PD GSTM1 GSTP1 GSTT2 HFE HLA-A HLA-B HLA-C HLA-DMA HLA-DMB HLA-DOA HLA-DOB HLA-DPA1 HLA-DPB1 HLA-DQA1 HLA-DQA2 HLA-DQB1 HLA-DQB2 HLA-DQB3 HLA-DRA HLA-DRB1 HLA-DRB5 HLA-E HLA-F HLA-G HMGCR KCNH2 KCNJ11 MTHFR NAT1 NAT2 NQO1 NR1I2 P2RY1 P2RY12 PTGS2 RYR1 SCN5A SLC15A2 SLC19A1 SLC22A1 SLC22A2 SLC22A6 SLCO1B1 SLCO1B3 SULT1A1 TPMT TYMS UGT1A1 UGT2B15 UGT2B17 UGT2B7 VDR VKORC1
Column: 41397_2021_259_MOESM4_ESM.xlsx-Sheet4-Unnamed_3
Caption: genes were partially and 42 were fully overlapping with the GIAB curated data (Table **S3**)  Table S3

Paper: PMC8794781
